Source: Rummagene, which extracts columns of genes from supplementary tables. Genes are given as human symbols even where the study used another organism, and not in the table's order.

Genes (15): ACTB CEBPB DKK1 EGR1 FGF17 FGF7 FGF9 FST GAPDH HAND2 IGFBP1 MEN1 PAEP PRL SFRP2
Column: 42003_2025_8434_MOESM1_ESM.pdf-1-Gene_name

Genes (7): CEBPB EGR1 FST HAND2 IGFBP1 MEN1 PRL
Column: 42003_2025_8434_MOESM2_ESM.xlsx-Fig2-Unnamed_1

Genes (5): DKK1 FAM53B IGFBP1 PRL SFRP2
Column: 42003_2025_8434_MOESM2_ESM.xlsx-Fig6-Unnamed_1

Paper: PMC12229708
